Source: Rummagene, which extracts columns of genes from supplementary tables. Genes are given as human symbols even where the study used another organism, and not in the table's order.

Genes (11): BRCA2, ERCC4, RAD51, RAD51C, XRCC2, MAD2L2, SLX4, PALB2, BRCA1, UBE2T, BRIP1
Column: cancers-12-02684.nxml--Alternative_Name_and_Location
Caption: FANCQ (ERCC4), FANCR (RAD51), FANCS (BRCA1), FANCT (UBE2T), FANCU (XRCC2), FANCV (REV7), and FANCW) (**Table 1**)  Canonical and noncanonical roles of FA proteins-BRCA2BRIP1PALB2RAD51CSLX4ERCC4RAD51BRCA1UBE2TXRCC2REV7

Paper: PMC7565043
